Gene lists read by software from the paper's tables and supplementary files (Rummagene). Names were converted to human gene symbols, whatever the organism studied; row order is not kept.

Genes (11): MT-ND5, MT-ATP6, MT-CO1, MT-CO3, MT-CO2, S100A2, MT-ND2, MT-CYB, MT-ND4, MT-ND3, MT-ND1
Column: pnas.2201288119.sd03.xlsx-Sheet3-Unnamed_37

Genes (42): MT-ND5, COX6C, ID2, ZNF706, MT-ATP6, PLAC8, RPLP0, TPT1, BTG1, CSTB, MT-CO1, B2M, MT-CYB, DUSP1, MT-CO3, SQSTM1, HSPA8, MT-ND4L, NFKBIA, ATP5MC3, EVI2B, MT-ND4, MT-ND1, MT-ND3, ATP6V0C, KXD1, CEBPB, MT-ND2, RPS16, CXCR4, CTSS, LGALS1, RPS20, MT-CO2, IFI6, TALDO1, LDHA, RPS10, RPS12, S100A9, RAP2B, S100A12
Column: pnas.2201288119.sd03.xlsx-Sheet3-Unnamed_46

Genes (10): BTG1, NFKBIA, TMEM107, CXCR4, DUSP1, TXNIP, SERTAD1, CEBPB, SGK1, IRF1
Column: pnas.2201288119.sd05.xlsx-Sheet1-Unnamed_2

Genes (503): ARID4B, COX15, LYSET, CLTA, RNMT, DNAJB9, IFI44L, LGMN, G3BP1, RASGEF1B, SCAF11, RBM5, MAP7D1, MX2, MT-ND5, NUFIP2, CFLAR, CD86, DAB2, B4GALT5, POLR2K, ARID5B, IFIT5, SOCS3, LRRK2, TPR, GMFG, ZBED1, DNAJA2, CWC25, RAB18, RSRC2, C5orf24, CHD9, LYZ, NFE2L1, MRPL36, S100A10, COX4I1, RABGGTB, TAOK3, CEBPB, TLR4, WDR82, PNN, CNOT6L, DDX5, SDC2, EVI2B, KIN, SUDS3, SNX2, RB1CC1, BLNK, PNPO, OSBPL11, CHCHD1, SON, TMEM115, WDR43, TIMM10, RPS9, MT-CYB, TIMP2, SRRM1, KDM3A, LIMA1, SLC11A2, TP53RK, RESF1, HNRNPLL, EMC8, HBP1, RNF19B, EIF1, CD200R1, ATP6V1B2, ARF6, TNFSF10, TRIM25, PSMB9, CHTOP, STK17B, ETS2, CD14, TIPARP, TMEM11, U2SURP, PRRC2C, TRIR, MCL1, SH3BP2, ZFP36L1, HVCN1, VMP1, MX1, DNAJB14, N4BP1, PAFAH1B1, B3GNT2, CMPK2, COQ10B, MT-CO3, IFNGR1, CCAR1, EIF2S1, FAS, PLK2, CIRSR, TGIF1, LTAP1, PIK3R1, RPLP2, ZNF706, SQLE, ANKRD50, BIRC3, DNAJC2, EIF3A, ZC3H11A, NOL8, POP7, GSR, HERC6, KLF5, SNW1, YTHDC1, TRAPPC4, SLC25A28, HSPA4, RNF13, CANT1, PPP2CA, SLC43A2, MT-ND1, ICAM2, WAC, RPL10, CALM2, TIMM8B, PICALM, SRXN1, NOLC1, HMOX1, UBE2L6, ATP6V0C, SLC7A11, TFEC, BCL2A1, IK, EIF2S2, SPRED1, CD83, WSB1, MTDH, RGS4, TNIP3, SLC38A2, MSMO1, VCAM1, TRIM24, DOCK10, MAT2A, PDE4B, SRPK1, STAT1, CDC42EP3, FBXW11, TREX1, COMMD5, SLC71A1, BAK1, IDO1, CTCF, SERBP1, BACH1, TAF1D, CHD1, MT-ND3, MED4, NIPBL, DENND4C, SRSF5, POLR1G, GTF2B, MID1IP1, TSPO, PSMA6, DDIT3, ATG3, RNF213, TPT1, IL1RAP, MT-ND2, SRSF10, BRIX1, MGAT1, GIMAP8, ARRDC4, NUP50, KEAP1, TPI1, SNRNP35, SAFB, HSPA8, SAP30, UBE2B, PNRC2, KPNB1, NXT1, CGAS, IRF7, UBC, PSMB1, PLAUR, STX11, PPIG, C21orf91, PPP4R3B, MERTK, PMAIP1, SLC16A6, RIT1, EXOSC9, CDC5L, TAP1, GPBP1, SMC3, TMSB10, DCSTAMP, CXCR4, BAZ1A, C11orf58, LRP10, MT-ND4, IER3, PSMA5, RHOQ, RSAD2, TOPORS, MIER1, B3GNT5, DDX23, PFKFB3, CTSD, MYO5A, OAZ1, RIGI, BCAS2, NCOA1, KRR1, TXNIP, C3orf38, MRPL17, VPS4B, PRP4K, ZNF207, RTF1, ISG15, MORC3, HILPDA, MRPL44, SETDB2, SLC71A2, MRPL47, UTP3, HERPUD1, IL1A, FAM111B, CTSS, PSMA3, PHAX, IRF1, CYP1B1, TXNRD1, LAMP1, WTAP, HMGCS1, FBXL5, RBM8A, RNF146, APOE, DNAJA1, PFDN2, PSMC2, USP15, CKAP2L, IFIT1, DEGS1, CD274, BHLHE41, BRD2, IFRD1, FBXO39, SNX6, PRPF40A, BRI3, CCDC88A, PTP4A2, CD47, ATP5F1E, PDCD10, DOK3, CTSZ, SLC2A2, TMED9, CDV3, SPTLC2, ATF4, FUNDC1, KXD1, EPSTI1, EIF4E, ATG101, SAFB2, RAB1A, G3BP2, CWC15, RPS7, NFKBIA, RNF19A, CCR1, ERLEC1, PSMD1, PTPN1, LAMTOR3, UGCG, YTHDF2, MATCAP2, HNRNPDL, DNAJC13, TENT4B, SMCHD1, MARCKS, CCDC186, ABHD17B, MT-ATP6, H3-3A, ANKRD37, SGK1, DESI1, TOR4A, ZNF322, MT-CO2, NAMPT, SPART, NFE2L2, FAIM, MIS12, PLEKHO1, PGRMC2, PSMD12, TRA2B, TNFRSF1A, TERF2IP, RPS21, IFIH1, ATAD2, UTP23, VPS29, NIFK, BCLAF1, PRPF38A, PSMD7, DUSP1, RRP1B, PTPN12, PSMA2, STXBP3, NKAPD1, IWS1, U2AF1, NUB1, WAPL, ZNFX1, TLNRD1, NCK1, FADD, SYF2, RPL35, PELI1, RAB5A, PNRC1, GPCPD1, CCDC59, YRDC, DOCK8, C9orf72, CSTB, CD84, STAG2, CHRAC1, CCNL1, PSMC6, TBC1D20, LSM8, PCM1, TXNL1, SERTAD1, ANXA1, MMP14, BTG1, NAA50, CASP3, DENND2D, GMNN, ZFAND5, SCAND1, CEBPZ, SPI1, THAP7, ARID4A, PTRH2, RPS12, AHCTF1, DDX3X, ZC3H12A, ENTPD7, NSRP1, RPS20, HERC5, RASSF4, KPNA2, CD63, OSER1, MAT2B, RAP2B, FOXP1, RPL7L1, LGALS8, SELENOS, PPP1CC, TLR2, MESD, CHIC2, COX6C, UBAP2L, GAPDH, RANBP2, HECTD1, PRDM1, TRIB1, GGNBP2, MOB4, SAMD9, INSIG1, CEBPG, SCIMP, ZRANB2, XBP1, LDHA, HMGB2, TAF7, BHLHE40, USP18, CYBB, FAM76A, LGALS1, KMT2E, PNPLA8, MBD2, RPIA, PPP4R2, PHF5A, FZD4, DDX24, SH3GLB1, PCF11, NOL7, IRF2BP2, UBN1, RHOH, IFIT2, TPM3, TGIF2-RAB5IF, SLC30A1, PEX26, BET1, RPS26, TNFAIP2, ATXN7L3B, ESF1, MED8, ATP1B1, TBK1, ELF1, FNBP4, SUSD6, PPARG, ZCCHC2, MT-CO1, TGFBR1, SNRPD1, RBM39, RAB8A, CLP1, LSM2, PTGER4, NMI, ATP2B1, EIF4A1, ID2, TRIM22
Column: pnas.2201288119.sd05.xlsx-Sheet1-Unnamed_15

Genes (720): CHTOP, SCAF11, DDX17, RRAGC, HK2, CHD1, FYRD1, UQCC4, ARID1A, TGS1, CMPK2, RPS16, CD14, HNMT, ZNF292, RPIA, SP110, GGA2, TOR4A, PSMB9, LYSET, WDR43, CFLAR, ENPP4, ANXA1, ARID5B, STAM, PPP4R3B, WAPL, MX1, CHIC2, ARHGAP18, SETDB2, TNFAIP2, TXNRD1, B2M, ACP2, CASP8, KDM3A, IRF2, LRP10, SON, BCAS2, HERPUD1, UNC45B, SRXN1, ATP6V1B2, DNAJB14, NFKBIE, RAB1A, H2AC20, SUSD6, MRPL16, SNX16, MORF4L1, MRPS18A, TNFSF10, FOSL2, EIF2S1, LRRFIP2, SMCHD1, IFIT2, ESF1, CD83, NAGK, TM2D2, EGR2, BAK1, SNW1, BET1, YY1, PPP2R2A, SRRM1, ACBD3, SKIL, KDM5B, IFRD1, YRDC, BCL6, IFNGR1, THRAP3, RAB5A, SOD2, CASP3, SLC25A28, CEBPZ, ZBTB7A, NUP153, EMC8, CDV3, SMARCA5, ZC3H15, PLEKHO1, PNPLA8, HILPDA, MYCBP2, FBXO39, NOLC1, RHOQ, ATP6V0C, HPF1, BRD2, SELENOS, CWC15, DUSP2, ARF6, RBM39, ICAM2, MTRES1, BST2, UBC, DOCK8, PTGER4, GLA, PNN, WBP4, RELL1, BCLAF1, EIF4A3, PTRH2, ITSN1, KEAP1, SLC30A1, RBM8A, HSPE1, PDE4B, PLEK, PHAX, TMED4, SUDS3, PRP4K, PSMA5, PTPRC, TERF2IP, CLTA, TMSB10, MRPL44, NCOA1, PPP4R2, ARGLU1, VPS4B, RPS7, PGP, ARID4B, SERTAD1, MIER1, RPL21, ISG15, ATAD2, MT-ATP6, POLR1F, SLU7, PNRC1, CIRSR, PPARG, DNAJC2, RPS20, HBP1, TRIM25, CCR1, CSNK1A1, VCAM1, NUB1, UBE2L6, TLNRD1, NDUFA9, POMP, PSMA6, MERTK, HNRNPR, COX15, ATAD1, HSPA8, PSMD12, CDC5L, MEPCE, SAV1, NSRP1, PPP4R3A, BRD7, EIF3A, GGNBP2, HSD11B1L, SLC16A6, TPM3, DDX5, PDCD10, RPL36AL, EIF4A1, LDHA, PLSCR1, ARID4A, STAG2, CXCR4, MX2, KIN, ATXN7L3B, STK17B, UGCG, TAB2, TENT4B, IL1A, DUSP1, CTSS, APOE, REL, MED30, NKAPD1, LAMTOR3, MRPL47, WASHC4, SLBP, DDIT3, SEC62, MARCKS, NUFIP2, NOL8, NUP50, HIF1A, B3GNT2, LSM8, RPS12, RBX1, SS18L2, TOPORS, LIMA1, USP8, ANKRD49, CWF19L2, UBE2G1, TRIR, MTF2, RPS15, OSBPL11, NFE2L2, GPCPD1, ECI2, MAP3K1, UBN1, TP53RK, RSAD2, PRRC2C, CLINT1, SLC43A2, PMAIP1, MT-ND4, B3GNT5, SDF2, CEBPG, RGCC, TNIP3, MESD, ATP6V1A, RRBP1, RPS26, RNF13, DAB2, SAFB, C14orf119, PGRMC2, MT-ND5, RNMT, NCK1, CDKN1B, MIS12, TOR1AIP1, TCIRG1, PARP9, CAMLG, RIGI, PFKFB3, CDC42EP3, HMGB2, TPT1, CALM2, TIPARP, SF3B1, TRAPPC4, TFEC, N4BP1, UTP3, CCRL2, PSMC6, U2AF1, CD47, LGALS1, RNF19A, FZD4, RAB10, CAPZA2, MRPS25, MYO5A, LARP4, NCF1, DCUN1D5, SGPL1, CEBPB, ENTPD7, DICER1, MAP7D1, CCDC59, RAP2B, EXOSC9, LRRK2, SLC31A1, NFIL3, TXNIP, TMEM60, TAX1BP1, PABPN1, TMEM165, POLR1G, CENPC, SLC11A2, RPL35, TST, SNRPD1, COQ10B, ALKBH4, DENND4C, TNFSF13B, RAB9A, ERLEC1, RAB18, ABHD17B, HERC5, NIPBL, PICALM, DEGS1, RANBP2, MOB4, RNF149, PHF3, FADD, IL1RAP, AKAP9, MAT2A, DTX3L, TREX1, SMC3, PSMD1, KPNA2, BIRC3, MRPL17, BTG1, TENT5A, ARL14EP, UTP23, FBXW11, NARS1, ATP2B1, CD84, CHMP5, GPBP1, PLAUR, MT-CO2, RB1CC1, GIMAP8, EHF, SF3B2, CYP1B1, PML, C3orf38, CCDC93, CD86, LGALS8, SLC38A2, XPO1, WSB1, HMOX1, PSMB1, TLR2, DNAJB9, SMPDL3B, PHF5A, OGFR, SDCBP, DENND2D, ID2, P3H1, PEX26, DNAJC8, MMP14, RPS10, SPRED1, ANKRD37, YTHDF2, RNF213, C21orf91, NFE2L1, NAMPT, DDX23, TOB2, NFKBIA, OAZ1, IFITM3, RESF1, MID1IP1, RIT1, DARS1, AHCTF1, ZFP36L1, WTAP, PTPN12, NOL7, MORC3, COMMD5, PRPF38A, MPHOSPH8, ETS2, SNX6, SNX2, NDUFB8, IFIH1, CDC26, MED4, PNISR, M6PR, GAPDH, DOK3, RPS18, DDX3X, CYBB, PSMB8, ZBED1, STAT1, MT-CO1, RNF146, TBK1, SLC71A1, VPS26A, PIM3, MRPL46, COMMD6, RPS21, EBNA1BP2, RPL30, PELI1, TMOD3, USP16, LACTB, DOCK10, CHCHD1, SQLE, SRSF10, RPLP2, RAB8A, SRSF5, RSRC2, ZFAND5, PIM1, TNFRSF1A, BTG2, THEMIS2, NXT1, BRIX1, POP7, KXD1, PHF11, RPS13, BAZ1A, MT-ND3, BHLHE41, IFIT1, PSME3IP1, TRIB1, KLF5, COX4I1, MRPS24, SGK1, BRI3, ZNF24, CYP27B1, TBC1D20, PAFAH1B1, SLC2A2, NCF2, RPL6, UGP2, HMGN2, SLC15A3, TSPO, PSMD7, CGAS, WDR82, SEMA4D, DOCK11, PIK3AP1, PIK3R1, DDX24, PPP2CA, TUT7, NOP56, THAP7, TAF7, PCF11, MRPL36, PNRC2, ATG3, EIF2S2, ISG20, MGAT1, PRPF40A, VAMP8, RBM5, CUL1, CNOT6L, LITAF, TPR, SCAND1, PARP11, HVCN1, PTBP3, SPTLC2, IFI44L, ACAP2, ACSL5, EVI2B, NMI, MTDH, BHLHE40, SYF2, FBXL5, PSMC2, HNRNPDL, CCT4, TAF11, RRP36, CARD6, TIMM10, MT-ND1, TMED9, CNBP, ATP5F1E, CD63, SLC25A33, CD274, TAP1, MRPS18B, LGMN, PFDN2, STX11, IER3, TRIM38, U2SURP, B4GALT5, RPS19BP1, IRF7, VPS29, RPS3A, MT-ND2, PSMA3, CKAP2L, MGAT4A, IDO1, TMEM11, RPL10, TNFAIP8, PEX13, CHMP7, NBR1, MACO1, MBNL1, G3BP1, RASGEF1B, MT-CO3, ATG101, SLC71A2, TMEM50A, RPL26L1, EPC1, COX6C, SRPRA, TRIM22, SCIMP, RTCB, CCDC186, HECTD1, MRPS33, HSPA4, TXNL4A, GDE1, IRF2BP2, PDE12, DNAJA2, MED8, PPP1CC, TUBB, SETX, SNX10, TIMM8B, EPSTI1, SAP30, LYZ, CCDC88A, SLC25A36, DNAJA1, CEP44, DHX58, UTP11, CHRAC1, TAOK3, CCT3, IK, PNPO, CSTB, ZNFX1, BACH1, CD200R1, STXBP3, TGFBR1, IRF1, CCNL1, EMILIN2, RLIM, SH3BP2, LAMP1, FAM111B, ZNF706, SERBP1, UBE2B, TRIP12, PPIG, SLC25A3, EIF1, NDUFV2, ZNF322, SLC45A3, ELL, SRP68, EIF4E, YTHDC1, RNF19B, VMP1, MAGOH, NMT1, ORAI1, RGS4, IFI44, ATF4, RASSF4, PSMA2, PCM1, GMNN, UBB, RAB2A, LSM2, CTCF, RARS1, BCL2A1, NIFK, GOSR1, PLIN2, TMEM92, CCPG1, SFT2D1, RHOH, MAT2B, CDC42SE1, TRA2B, GTF2B, SAMD9, ATP6V1F, MYD88, KRR1, C11orf58, TAF1D, FAM76A, MBD2, TXNL1, EHD4, RSL1D1, RTF1, ZCCHC2, MRPL34, MPHOSPH10, ANXA4, SQSTM1, RPS9, ACER3, WHAMM, NVL, PTPN1, UBAP2L, IFIT5, ZRANB2, ZNF207, TASL, MT-CYB, MCL1, ELF1, C5orf24, AGTRAP, USP15, KIAA2013, CCAR1, KPNB1, POLR2K, ZC3H11A, MRPL41, CANT1, IWS1, G3BP2, SNRNP35, TGIF2-RAB5IF, ADORA2A, FUNDC1, KMT2E, PSMB3, RPL7L1, LTAP1, SSBP1, SMAP2, HNRNPLL, SPART, S100A10, USP18, PARP12, LGALS3, TLR4
Column: pnas.2201288119.sd05.xlsx-Sheet1-Unnamed_28

Genes (526): CD274, ID2, ARL14EP, ENPP4, PCF11, DICER1, RPL36AL, CHRAC1, IFNGR1, TXNL1, TUBB, CSNK1A1, SON, EVI2B, PSMC6, FAM111B, PSMB8, RPL19, KMT2E, PGRMC2, NIPBL, HBP1, CUL1, U2AF1, MORF4L1, SNX2, B3GNT2, TREX1, RPS20, CHD1, ZCCHC2, RSL1D1, KDM1A, TCIRG1, USP15, NCF1, CD84, SMARCA5, SETX, RPSA, RPS3A, CCDC59, DOCK10, CSTB, RPLP0, BAZ1B, TPM4, HMGN2, HPF1, ARF6, ENTPD7, STX11, MORC3, ESF1, MOB4, TPT1, PPP1CC, GTF2B, RAB8A, IL10RB, CDC42EP3, ACP2, GGNBP2, SRSF10, APOE, YTHDF2, SCAND1, C21orf91, EML4, ARPC2, FAM76A, TMED9, ZFP36L2, EXOSC9, G3BP2, CCR1, CDKN1B, MRPL41, MIER1, CXCR4, HSPA4, RPS16, SPART, TAP1, LTAP1, RPS10, PNPO, RASGEF1B, RRP36, PPARG, LAMTOR3, DDIT4, IFIT1, SETDB2, UTP23, SLC43A2, EHF, PLEKHO1, ORAI1, LSM2, DDX3X, TPM3, RPL21, TRIM22, TRAPPC4, CD14, DNAJA1, RAB32, TP53RK, CTCF, UBAP2L, LRP10, GAPDH, BRI3, PLAUR, RGCC, XPO1, PRRC2C, SKIL, DDX23, SNX6, SYF2, TPR, ATP6V1B2, SAFB2, FBXL5, CFLAR, MTDH, RPL5, YTHDC1, NSRP1, EIF3A, CHCHD1, ISG15, TLR2, MESD, IFIT5, PPIG, NDUFA9, PSMC2, ERBIN, TLN1, CCDC25, PSMD4, BACH1, PNISR, NUP50, DNAJB14, BHLHE40, CWC15, RPS5, TUT7, ZNF706, ZNFX1, ACSL5, AHCTF1, BTG1, MRPL47, SAP30, MED4, RPS8, RSRC2, PHF5A, PSMD7, CDC5L, CYP1B1, ZBTB7A, NOP56, MARCKS, LYZ, IK, WHAMM, CYP27B1, ANXA4, RNF19B, MPHOSPH8, MED6, H2AZ1, PLIN2, PTPN12, NAMPT, SERBP1, WSB1, POP7, DENND2D, ZNF322, TAX1BP1, ARGLU1, TRIM25, PNPLA8, KXD1, BCAS2, TM2D2, SNRNP35, USP8, PPP2CA, MT-ND1, TST, ZRANB2, CASP3, UTP3, HERPUD1, ATG3, PIK3R1, UBN1, TNFAIP2, RPLP2, TMSB10, DDX24, TNFSF10, FBXO39, POLR1G, CDC26, NFKBIE, TOB2, DNAJC2, TNFRSF1A, PHF3, DEGS1, MGAT1, WDR82, RPL11, RPS26, RAB18, ZC3H11A, TRIB1, SPTLC2, MT-ND4, GNB5, MT-CO2, RESF1, PLEK, BHLHE41, MX1, TRA2B, NOLC1, PHAX, TRIR, BAZ1A, MT-CO1, PPP4R2, STAT1, N4BP1, MYO5A, YY1, BAK1, SLBP, RBX1, IDO1, CCDC88A, MRPL16, RASSF4, THAP11, TRIP11, C11orf58, RPS12, OSBPL11, SAFB, TAPBP, NOL7, IFRD1, NXT1, MT-ND3, SLC61A1, RNF19A, PCM1, ARID4A, COMMD5, TMBIM6, EBNA1BP2, MT-ATP6, SELENOS, TMEM245, B4GALT5, CENPC, GTPBP8, FZD4, SQLE, VCAM1, H2AC20, ATF4, ATXN7L3B, SBNO1, SLC2A2, RANBP2, CEBPZ, RPL35, HSPA8, MACO1, PTGER4, IRF2BP2, BCL6, CIRSR, IRF7, UBB, MED8, MT-ND2, EIF1, RPIA, LGALS8, VAMP8, PTBP3, RPL26L1, CD83, RPL6, SCAF11, DENND4C, UGCG, CEBPB, SMCHD1, SERTAD1, SNRPD1, SRSF5, NFE2L2, DNTTIP2, H1-4, CLTA, ZNF638, ZFC3H1, TMEM11, YRDC, SCIMP, CCNL1, ARHGAP18, SF3B1, NFE2L1, MIS12, RPS13, MT-ND5, SGK1, TXNIP, ALKBH4, MT-CO3, MAP7D1, VPS4B, RPL7, PNRC2, RRAGC, CGAS, TIPARP, C3orf38, TASL, SF3B2, PSMA5, KPNA2, GPCPD1, PML, LITAF, PSMD12, ATP6V0C, TOR4A, RPL38, MRPL34, DOK3, PTPRC, TAF11, B2M, SRRM1, PDE4B, SRXN1, SERP1, LIMA1, WTAP, LDHA, ABHD17B, MT-CYB, CALM2, LGALS1, RPS7, HMOX1, ZC3H15, RPL10, LACTB, RPS6KA1, KIAA2013, YWHAZ, FYRD1, DHX58, RNF13, RPS11, UBE2G1, PIK3AP1, VMP1, CMPK2, NOL8, IWS1, BIRC3, DDIT3, COX6C, CTSS, CAPZA2, NDUFV2, COMMD6, MAT2A, TMEM165, CWF19L2, FADD, TBK1, CD200R1, SFPQ, CAPG, TOPORS, SH3BP2, MX2, COX4I1, GIMAP8, PSME3IP1, M6PR, DNAJB9, WAPL, SLC38A2, RIGI, TRIM38, ACAP2, CKAP2L, EMILIN2, PAFAH1B1, SQSTM1, AKAP9, GPBP1, RPS21, ZBED1, KDM3A, MRPL36, PMAIP1, SPI1, ETS2, MRPL44, RRBP1, RAB5A, NCK1, TLR4, TBC1D20, ZFP36L1, BCLAF1, PNN, EIF4A1, CD86, RAP2B, SLU7, FNBP4, EIF4E, RB1CC1, RTF1, RHOH, RBM8A, ARID5B, RBM39, MRPL17, IFIH1, BCL2A1, MCL1, PIM3, REL, CDV3, SMAP2, B3GNT5, ACBD3, PSMA2, ARID4B, PFKFB3, MERTK, LFNG, HMGB2, MRPL46, U2SURP, ARID1A, DOCK8, TIMM10, VPS29, RSAD2, NIFK, NUFIP2, PNRC1, CYBB, MPC2, RPL37, SMC3, PTRH2, NFKBIA, DUSP1, RPL7L1, WDR43, RAB1A, ICAM2, BRD2, G3BP1, POLR2K, LSM8, RPL30, RPS18, LYSET, SLK, RPL32, MBD2, PSMB1, SMPDL3B, EIF2S2, HSD11B1L, PDCD10, SNW1, TAF7, ZFAND5, ZNF207, STK17B, GLA, RNF213, ERLEC1, DDX17, ATAD2, KPNB1, ELF1, HVCN1, IFIT2, S100A10, STXBP3, PRPF40A, RHOQ, RPS9, TENT5A, SAMD9, RPS15, MRPS18B, PHF11, SLC71A2, RNF146
Column: pnas.2201288119.sd05.xlsx-Sheet1-Unnamed_41

Genes (136): PPP1CC, TMEM50A, PSMB1, CAPG, RPL21, RAB2A, RPS26, ATP6V0C, MRPS25, HSPA8, DNAJA1, SELENOS, ZNF706, PDCD10, CEBPB, LACTB, PLXNC1, ZNF800, RPS12, ARID4B, CNBP, IFIT1, PRPF40A, RPL10, MRPL34, YWHAZ, S100A12, PIK3R1, CDC5L, GNAI2, SNRPD1, NPC2, RPL38, TMSB10, NFE2L2, UBB, IL10RB, LIMA1, C21orf91, NR1H2, RPS21, BTG1, MT-CO2, TOR4A, NCK1, MYO5A, EIF2S2, CXCR4, POMP, S100A9, SQSTM1, HSD11B1L, LDHA, TPT1, LGALS1, SRSF5, MT-ATP6, MT-ND2, RNF13, BRI3, MT-ND5, SNX2, BACH1, MT-CYB, MT-CO3, ZRANB2, PLEKHO1, CKAP2L, GMFG, UPP1, LGALS3BP, CDC42EP3, RAB1A, RRP36, FBXO39, RPS10, ARPC2, EVI2B, H3-3A, HMGN2, DDX17, CD81, H2AJ, MT-CO1, PSMC2, TCIRG1, U2SURP, NFKBIA, MORF4L1, GPCPD1, TPM3, S100A10, LITAF, RPS7, SNRPD3, VAMP8, SYF2, CIART, PSMA2, SLC25A3, SCAND1, PSME3IP1, CTSS, PSMD4, ZFAND5, CIRSR, CD63, PNRC1, BHLHE41, PNRC2, CDC26, UBE2B, SNAP23, CHMP4B, CCNL1, EIF1, MT-ND1, CABIN1, MT-ND4, PPP2CA, NRIP1, MT-ND3, SMPDL3B, C3, EEF1A1, OAZ1, CYP1B1, SRXN1, CSTB, HBP1, RPS28, S100A6, PSMC6, NDUFB8, TRAPPC4, SFT2D1
Column: pnas.2201288119.sd05.xlsx-Sheet1-Unnamed_54

Genes (559): LAMTOR3, BCL2A1, GPCPD1, DDX17, ATP5PB, RPL10, H2AZ2, LSM8, HYAL2, COMMD3, NDUFV2, ACADM, PSMB3, PSMA5, CCT4, UBE2D3, NDUFS7, DNAJC2, ACTG1, RIT1, LDHA, CTSH, NCOA4, CCR1, ANXA1, ARID4B, SS18L2, NSFL1C, CNDP2, SNRPD1, ATP6V1B2, ARF6, BUD31, PCF11, UBAP2L, BZW1, KIAA2013, RAB1A, ZFP36L2, G3BP2, ICAM2, RPS18, CFLAR, NMT1, NDUFS3, ASAH1, PRRC2C, HSPA4, GALK1, CCDC25, RBM39, ADGRL2, BACH1, H2AC20, RPS9, TMA7, PPP4R3B, RNF13, SLU7, PSMD12, ELF1, LIMA1, RWDD4, FCER1G, ODC1, PSMB6, H3-3A, BHLHE41, PAIP2, VMP1, TALDO1, PNN, DNAJA2, MMP14, UTP23, SF3B6, NPL, PGRMC2, SRI, RPS19BP1, RAB2A, WSB1, GTF2B, MED31, PFDN1, EBNA1BP2, SRXN1, SRPRA, SRSF10, TMEM127, MORF4L1, BTG2, PEDS1, ZNF322, NIFK, CSNK1A1, PSMD7, SMC3, BRI3, PTPRC, PRPF40A, TPM4, DENND2D, DDX5, PSMC6, CALM2, GLIPR1, LCP1, SSB, TREX1, RIN3, PSMB1, DDX24, GOLGB1, LAMTOR2, PPARG, RPS28, TMEM50A, RANBP2, MX2, TPR, SPI1, PNRC2, SARNP, PPP2CA, ARFIP1, ATP6AP2, NFE2L2, ENPP4, DARS1, CDC5L, MPC2, G3BP1, H2AZ1, RPS3A, PSMC2, HSD3B7, RGS10, TFG, UBE2B, CWC15, RPS26, EIF2S1, TLN1, ECI2, MEA1, CAP1, MT-CO3, OS9, HMG20B, LGALS8, OSBPL11, NUBP1, CHCHD1, RPS20, RAB8A, CSTB, LTAP1, HNRNPM, RASSF4, PLEKHO1, RPL35, DDX3X, HMOX1, RSL1D1, SDC2, MT-CO2, CEBPB, TAF1D, RPSA, UBE2G1, MOB4, S100A10, LITAF, TOR4A, RPL36AL, BCAS2, FYRD1, COX15, SNX6, ACAA1, RPLP2, FCN2, MRPL41, NUDC, ACBD3, SAMD9, PRELID1, TUBB, SLC15A3, NRBF2, DEGS1, BNIP3L, TP53RK, AKAP9, TPM3, ATP5PF, UTP11, CAPZA2, COMMD6, ENO1, TKT, MT-ND4, ID2, UBE3A, PIK3R1, NDUFA9, MT-CO1, ARID4A, GPAT4, IFNGR1, PSMD2, CEBPD, SERBP1, ARPC5L, STK17B, HECTD1, TRAPPC4, ENY2, SRP19, CCDC88A, YTHDF2, TRIR, DDIT3, SF3B2, SLBP, PSME3IP1, GMFG, EIF2S2, MESD, GCNT1, BRWD1, C11orf58, BAZ1A, MT-ND2, COX6A1, MCL1, CUL1, CCNL1, PPP4R2, CDC42EP3, CLTA, LACTB, RB1CC1, YY1, TST, TRMT112, TRIP11, CD14, KIN, CLINT1, TPT1, SRRM2, PIK3AP1, TNRC6B, APP, KMT2E, POLR2K, PNRC1, DYNLL1, JAK1, SCIMP, MAT2B, DOCK8, RGCC, CPEB4, MAP7D1, LRP10, SEC11A, RPS12, COMMD5, NDUFB8, TNFRSF1A, PHB1, FBXL5, TCIRG1, SERINC1, CCPG1, DUSP1, TOPORS, GRB2, UBC, PHF11, PSMD4, ARGLU1, DNAJA1, COLEC12, SMPDL3B, AGTRAP, RALBP1, MRPL34, SAP18, RSRC2, RNF146, MRPS18B, PSMA4, PSAP, IFI6, SGK1, CIRSR, NCK1, HNRNPD, TMED4, XBP1, HSPA8, KIF1B, UFM1, DYNC1I2, VAMP8, CD99, SNX2, CYBB, RHOH, SNW1, CALM1, NCF2, CHRAC1, CCM2, TAPBP, RAB5A, SMARCA5, SERTAD1, RPL30, FAM76A, EZR, RBPJ, GPNMB, PAFAH1B1, TMEM165, M6PR, YTHDC1, TMEM59, EIF3A, NOL8, TRIM38, MRPS25, NUCLEOLIN, RRBP1, CCDC59, MT-ND5, TMEM11, BCAP31, AP1S1, RTF1, U2SURP, HBP1, LSM2, TIMM8B, ARPC2, PTPN1, MRC1, HMGB2, EIF3E, EIF1, C21orf91, NPTN, RHOQ, DLD, OSTF1, RPS7, TUBB4B, NFKBIA, HERPUD1, ACER3, SEC62, PNPO, GLA, VPS29, ARPC5, SNAP23, RBM8A, UGP2, CDC26, SRRM1, CD84, SFPQ, MRPS18A, EVI2B, TIPE2, ATP6V1F, NDUFS4, MSR1, ZRANB2, KXD1, S100A12, GPBP1, MRPL24, TBC1D20, GRN, STAG2, CAPRIN1, RPIA, SMAP2, SERP1, MRPL44, CD63, PLIN2, HACD2, SLC1A5, PHF5A, GNPTAB, HIF1A, HNMT, PPIG, PSMD1, PFKFB3, PBDC1, TLR4, SMCHD1, GGNBP2, ERBIN, POMP, ATXN7L3B, UBB, TMEM147, NUP50, ENPP1, MCCC2, EEF1A1, WAPL, LGMN, SRSF5, RPL7L1, CREM, ZNF706, SON, MYO5A, MBNL1, HVCN1, TAX1BP1, UBN1, U2AF1, YPEL3, MRPS18C, WTAP, ZC3H11A, ATP6AP1, PPP2R1B, SCAND1, ZFAND5, HCLS1, ITGB1, MAP3K1, SFT2D1, MRPL16, FZD4, YWHAZ, SF3B1, CFL1, NOL7, LRPAP1, RBX1, B2M, AVPI1, CCT3, GHITM, NUCKS1, FERMT3, TUBB2B, DNAJB9, MYL12A, NUFIP2, CHMP4B, LYSET, MYL6, DOK3, MORC3, BCLAF1, SQSTM1, HMGN2, HNRNPU, TMSB10, PSMA2, MTDH, NXT1, PDXK, VPS35, EMILIN2, TMEM60, CENPC, TXNL1, VPS4B, FOLR1, MRPL18, BTG1, MRPL17, FTL, RNF19A, ZNFX1, SYF2, UGCG, ATP6V1G1, CYBRD1, POLR2D, SSBP1, MED8, IK, SPART, SYNE2, MBD2, CYP1B1, MAGOH, TXNRD1, OAZ1, SVIL, UBE2V1, IL10RB, PLEK, SELENOS, SLC43A2, ERLEC1, RAP2B, GNAI2, NCF1, CTSS, SLC25A3, CWF19L2, SDF2, LMNA, RPL26L1, FUCA1, RAB18, PTPN12, ATP6V0B, GTPBP8, CD200R1, CD68, MAT2A, ANKRD13A, HNRNPDL, CD86, PSMC3, PLAUR, PPP1CC, TIMM10, RNF149, CAPG, SAP30, CNBP, DYNLRB1, PNISR, ANXA4, RBM18, DNAJC8, CD81, NAGK, TMBIM6, UBXN4, BRD2, CXCR4, PSMA7, NAA20, RAD21, FAM111B, SAFB, MARCKS, ZC3H15, PDCD10, EIF4A1
Column: pnas.2201288119.sd05.xlsx-Sheet1-Unnamed_67

Genes (8): SGK1, CXCR4, CEBPB, IRF1, DUSP1, NFKBIA, PMAIP1, IER3
Column: pnas.2201288119.sd05.xlsx-Sheet2-Unnamed_1

Genes (393): PNRC1, BCAS2, NUB1, SRRM1, DDX5, CDC42EP3, LSM8, PTP4A2, NCK1, TGIF1, NAMPT, RANBP2, MCL1, TFEC, EPC1, FOSL2, MIER1, BIRC3, TRIM24, ETS2, MT-CO2, COQ10B, ELF1, TENT4B, SNW1, CDV3, UBN1, RIGI, TGIF2-RAB5IF, PSMC6, NMI, S100A10, WDR43, PTGER4, BRI3, MX2, TPT1, EXOSC9, MID1IP1, HBP1, GPBP1, TAOK3, RGS4, NIFK, TIPARP, BAK1, SOCS3, GAPDH, RAP2B, POP7, SERBP1, IWS1, UGCG, CHD9, ESF1, PSMB1, LIG3, KLF5, PTPN12, RSRC2, SUSD6, IFIT5, RPL35, TNFAIP2, OAZ1, ATP6V0C, WSB1, HERC5, TLR2, SAP30, PRRC2C, YTHDF2, MT-CYB, PPIG, ZFP36L1, CMPK2, KEAP1, CGAS, HMGB2, ATP5F1E, HILPDA, IDO1, EIF3A, RASSF4, SLC2A2, NKAPD1, PLEK, EGR2, TMEM11, TOR4A, ICAM2, PPP1CC, ANKRD49, BCL2A1, TMED9, DNAJB9, TPM3, ARID5B, SNX6, GMNN, TRIB1, WDR82, H3-3A, XBP1, TMSB10, MT-CO1, IFIT1, ENTPD7, PNN, SRSF5, TRAPPC4, ISG15, FAM76A, GPR18, IRF2BP2, SQLE, LGALS8, MAT2A, PLAUR, ARRDC4, PNRC2, BRIX1, RNMT, BAZ1A, SCAF11, B3GNT5, SKIL, CHD1, CDC5L, LAMP1, ATXN7L3B, ZFAND5, CHIC2, PSMD7, MRPL44, U2SURP, PFKFB3, SAFB2, DENND4C, RESF1, RB1CC1, BACH1, FNBP4, NIPBL, CEBPG, C21orf91, ZNFX1, NUP50, ZCCHC2, FBXO39, C3orf38, CD84, PMAIP1, APOE, FBXW11, YRDC, OSER1, RNF146, IFIT2, WAPL, SLC25A28, COX6C, RPS9, MARCKS, CD274, PDE4B, SPART, USP15, CD83, HERPUD1, DAB2, PHAX, LGALS1, SLC7A11, SNRPD1, TBC1D20, CSTB, TLR4, SRSF10, IL1RAP, CKAP2L, WTAP, CNOT6L, GTF2B, CCAR1, MT-ATP6, KDM3A, DNAJB14, SRXN1, MIS12, PIK3R1, TRA2B, CD86, ID2, SYF2, NFE2L1, STX11, MOB4, SLC16A6, SETDB2, ARID4B, PSMA3, U2AF1, BCLAF1, NFKBIA, MERTK, DDIT3, RPS7, PRDM1, STXBP3, FADD, TRIM22, ARF6, SMC3, CHRAC1, CCDC88A, MRPL17, SLC30A1, NSRP1, RTF1, TP53RK, RNF213, MPHOSPH10, LIMA1, TPI1, DNAJA1, B3GNT2, KIN, RAB1A, ZNF207, ATG3, SLC43A2, N4BP1, MGAT1, ZBED1, PLK2, ANKRD50, CD200R1, CCDC59, PCF11, PNPLA8, CD14, MT-ND5, RNF19A, KRR1, SNRNP35, CYP1B1, MT-ND3, DEGS1, TOPORS, UTP3, DOK3, PDCD10, TXNRD1, CTSZ, MED8, SELENOS, RIT1, TNIP3, ADM, ZRANB2, PPP4R2, LRRK2, IFIH1, NXT1, IRF7, CHCHD1, IL1A, ATF4, TAF1D, MT-ND1, AHCTF1, SNX2, PGRMC2, LAMTOR3, MT-ND2, ARID4A, NCOA1, EVI2B, SAMD9, POLR1G, PPARG, SERTAD1, IER3, DOCK10, CASP3, LGMN, RPS12, RHOH, CFLAR, MAP7D1, ATG101, TXNIP, RASGEF1B, B4GALT5, RPS26, RBM5, PELI1, IRF1, TLNRD1, IFRD1, CCDC186, HMOX1, TREX1, CXCR4, PTRH2, TIMP2, RNF13, IFNGR1, TNFRSF1A, VMP1, SLC11A2, FAM111B, MORC3, RAB5A, UBC, STAT1, SAFB, TAF7, ZC3H11A, KMT2E, CYBB, ABHD17B, SON, BTG1, TBK1, NFE2L2, BHLHE41, FBXL5, KPNA2, SH3BP2, POLR1F, EIF1, BCL6, CCNL1, NOL8, BRD2, CEBPZ, DUSP1, CALM2, PAFAH1B1, KXD1, HNRNPDL, GGNBP2, OSBPL11, UBE2B, MED4, FZD4, RBM39, RPIA, CD63, ZNF706, HSPA8, SLC71A2, ATP6V1B2, PCM1, PSMD12, ATAD2, SLC71A1, VPS4B, CCR1, GMFG, RNF19B, EIF2S2, ZC3H12A, KPNB1, CWC15, DNAJA2, SLC38A2, RSAD2, LYSET, STK17B, DDX3X, MT-CO3, COX4I1, SRPK1, HNRNPLL, SGK1, GPCPD1, CEBPB, PLEKHO1, MTDH, CTSD, HECTD1, PSMA5, UTP23, TSPO, BHLHE40, TNFSF10, DNAJC13, IK, COMMD5, TGFBR1
Column: pnas.2201288119.sd05.xlsx-Sheet2-Unnamed_10

Genes (458): TPM3, FBXW11, ZNF322, PPIG, RB1CC1, FZD4, AHCTF1, RPS13, ISG15, WAPL, PLEKHO1, BAK1, RAB18, ENPP4, PNN, CGAS, VPS4B, C14orf119, DUSP1, PHAX, MX2, TOPORS, RAB8A, MACO1, MORC3, DENND2D, SPRED1, RPS10, CCNL1, PTRH2, IFRD1, SNRPD1, DDX3X, SLC38A2, CD83, TBC1D20, TAX1BP1, SLC25A28, PLEK, LSM2, IRF1, TAF1D, EGR2, YTHDF2, RPS21, BCL2A1, OSBPL11, SETX, KLF5, BACH1, PDCD10, RAB1A, DDIT3, EHF, WHAMM, B2M, MT-CO2, TP53RK, SPTLC2, BST2, RSRC2, UBE2G1, EPC1, RPS26, DTX3L, SAP30, CCRL2, TMOD3, HMGB2, RTF1, FAM111B, TRAPPC4, PGRMC2, RPS7, N4BP1, NUB1, TNFAIP8, DNAJC2, KRR1, EMC8, WDR82, NOLC1, PIM1, CYP1B1, TAOK3, LACTB, ELF1, DDX5, TNIP3, BAZ1A, PTPN12, NKAPD1, PML, STAT1, SCAF11, CHIC2, MED4, CTCF, DDX17, UTP23, PDE4B, M6PR, MRPL17, NFKBIE, PAFAH1B1, RSAD2, GPBP1, MTDH, UBE2B, SMARCA5, CWC15, RHOH, EVI2B, IFIH1, ANKRD49, SAMD9, ICAM2, CXCR4, ANKRD37, CEP44, DNAJA2, GPCPD1, PCM1, WDR43, KEAP1, LTAP1, NIPBL, ZFP36L1, RPL7L1, CSTB, TLNRD1, RPIA, PSMB1, GGNBP2, ZCCHC2, ARF6, SNW1, NFE2L1, PSMD7, TRIM25, MT-CO1, IRF2BP2, TLR4, SETDB2, GAPDH, MX1, ZC3H11A, KPNA2, PSMD12, CCDC59, PRPF38A, SGK1, ATF4, NOL8, TPT1, MAP7D1, TUT7, RPL21, USP15, PRPF40A, MEPCE, BCLAF1, PTBP3, MIER1, B3GNT2, ARL14EP, MYO5A, HILPDA, YTHDC1, TMEM11, CHRAC1, RNF19B, CSNK1A1, PTGER4, SLC71A2, RAP2B, MERTK, RPS15, VMP1, PNRC2, PPP2CA, IFIT1, PIK3R1, DHX58, PEX13, CHD1, NFIL3, CASP8, LGALS1, ENTPD7, EIF3A, SMC3, EIF4A1, COX4I1, IER3, RESF1, NUFIP2, TLR2, THAP7, CEBPZ, TRIM38, SMCHD1, SERTAD1, RNF146, IK, BRI3, TRIB1, U2AF1, PIK3AP1, CEBPB, SLC43A2, LSM8, FAM76A, CDC5L, SCIMP, IFNGR1, SLC11A2, MT-ATP6, TENT4B, RPLP2, IL1A, RGCC, ATG3, WBP4, PCF11, IFIT5, PPP1CC, TOR4A, RANBP2, RASGEF1B, RBM39, ID2, CD274, DUSP2, LAMP1, IRF2, UGCG, POLR1F, LAMTOR3, PSMA5, SRSF5, HBP1, NFE2L2, SLC16A6, DOCK8, UBN1, ZFAND5, PFKFB3, HNRNPLL, ARID5B, DNAJB14, ATP6V0C, KDM3A, RPS20, CNOT6L, PARP9, TMEM92, C5orf24, PLAUR, HSPA8, TNFSF10, DDX24, ARID1A, SUSD6, TRIM22, MT-CYB, GMNN, ATP2B1, LYSET, BTG2, RNF213, RPL35, PPP4R2, PRRC2C, RAB5A, CDV3, CHCHD1, LGALS8, UNC45B, TUBB, NCK1, CYP27B1, IRF7, NMI, CDC42EP3, EPSTI1, GTF2B, SH3BP2, ATXN7L3B, IDO1, TPR, MBD2, ZNF207, VCAM1, CASP3, ORAI1, IWS1, PMAIP1, STK17B, CEBPG, WASHC4, MT-CO3, RPS12, TOB2, DNAJB9, MCL1, SLC25A36, MAP3K1, TXNIP, ATP6V1B2, ATAD2, SRSF10, BCAS2, RIGI, SRRM1, POLR1G, SYF2, PSMC6, COQ10B, LDHA, SLC2A2, S100A10, NXT1, KXD1, MT-ND2, BCL6, NFKBIA, RNF19A, LIMA1, NCOA1, BTG1, ATG101, TFEC, MT-ND5, SNRNP35, PPARG, RPS9, USP18, SQLE, ZNFX1, ZRANB2, HSPA4, CCDC88A, PTPRC, YRDC, HSPE1, MARCKS, BHLHE41, USP16, TREX1, HMOX1, KHNYN, LRRK2, BET1, XPO1, CD84, WSB1, HECTD1, FBXL5, CENPC, APOE, HNRNPDL, MT-ND1, BIRC3, COX6C, BRD2, SRXN1, SPART, RRP36, MT-ND4, ARID4B, DENND4C, TRA2B, U2SURP, PIM3, KMT2E, ETS2, TMSB10, MOB4, TNFAIP2, RPS18, TBK1, SNX6, STAM, EIF4E, PEX26, SNX2, STAG2, SLC30A1, BHLHE40, DOCK10, C21orf91, CMPK2, DEGS1, B3GNT5, SERBP1, MAT2A, PNRC1, HERPUD1, CYBB, SON, SNX16, EXOSC9, SKIL, NIFK, LYZ, TNFRSF1A, EIF1, RNF13, SELENOS, C11orf58, PTPN1, KIN, STX11, PSMC2, FBXO39, DNAJA1, RNMT, ZBED1, RPL6, NUP50, CKAP2L, ABHD17B, SLU7, MED8, CFLAR, NAMPT, RASSF4, ZNF706, C3orf38, TIPARP, RSL1D1, WTAP, RBM5, RPL10, EIF2S2, LRP10, MIS12, FOSL2, ESF1, COMMD5, PHF3, B4GALT5, CD86, TSPO, ARID4A, ACAP2, GIMAP8, SAFB, CALM2, POP7, MT-ND3, FADD, CCR1, IFIT2, YY1, TAP1, DOK3
Column: pnas.2201288119.sd05.xlsx-Sheet2-Unnamed_19

Genes (275): YY1, CYP1B1, PIM3, RANBP2, EIF1, ARID4A, ID2, RPS21, PAFAH1B1, MT-ND3, RAP2B, RPS9, LRP10, UTP23, MT-CO3, PIK3R1, KMT2E, WAPL, IFNGR1, H2AC20, LYSET, PRRC2C, TNFAIP2, MYO5A, LDHA, RPL5, DDX3X, RNF19A, PCF11, ZFP36L1, LGALS8, RNF13, TPM3, MT-CO2, SYF2, NUP50, HMOX1, RPL11, STX11, MRPL17, DEGS1, MX2, BTG1, YTHDF2, RPS18, RNF213, ELF1, PLEK, RPS13, SAMD9, CXCR4, RPL30, TRAPPC4, MOB4, OSBPL11, PHAX, DOCK10, SON, VMP1, CD274, ATAD2, IFIT5, NIFK, MT-CO1, TENT5A, SELENOS, PSMD12, SLC2A2, MED4, DOCK8, CCR1, BRI3, ISG15, SCIMP, ZRANB2, UBN1, TNFSF10, NOLC1, U2SURP, CHD1, DUSP1, DOK3, HBP1, WTAP, RHOH, PPP4R2, DNAJB9, RSAD2, MORF4L1, HSPA8, PLAUR, ARID4B, RASGEF1B, CEBPZ, EVI2B, EIF4A1, FAM111B, ZFAND5, TMEM11, VPS29, DNAJB14, SMPDL3B, SLBP, PTPRC, UGCG, YTHDC1, APOE, DNAJA1, GPCPD1, RPS3A, RPS10, MT-ND1, BIRC3, SNW1, NFE2L2, CD84, PTPN12, MCL1, TPT1, MT-ND2, GAPDH, ATP6V1B2, BHLHE40, EIF3A, ABHD17B, CDKN1B, LSM8, NUFIP2, SRRM1, TOR4A, SFPQ, ICAM2, MARCKS, RPL21, CD83, DDIT3, B2M, SAP30, ZFP36L2, TP53RK, TIPARP, MED8, LAMTOR3, B4GALT5, PNN, FADD, WSB1, PNRC2, ZCCHC2, RPS16, KDM3A, HSPA4, ARGLU1, SQSTM1, TLR4, PSMD7, RAB5A, ZNFX1, ETS2, MT-CYB, NXT1, DDX17, SRXN1, CSTB, FBXO39, IRF1, NFKBIE, IRF2BP2, COX4I1, NCK1, PFKFB3, PSMC6, CALM2, IK, RPL35, SNX2, FZD4, DNAJC2, RBM39, AHCTF1, IFIT2, CDC5L, TBC1D20, PPARG, MAT2A, SERBP1, TRIM22, ATXN7L3B, CDC42EP3, CKAP2L, RSRC2, CMPK2, MTDH, IFIH1, IRF7, DENND2D, PLIN2, TXNIP, SLC38A2, STK17B, MT-ATP6, BCL2A1, CCDC88A, CYBB, ATF4, ZC3H11A, NFKBIA, MX1, BACH1, MT-ND4, CCNL1, RB1CC1, HMGB2, RAB8A, SAFB, SMARCA5, SMC3, ZNF322, S100A10, RPL10, BCAS2, TRIB1, RIGI, LYZ, ARF6, PNRC1, CCDC59, TRA2B, PPP1CC, GPBP1, RPS15, RPL6, WDR82, HERPUD1, BHLHE41, RPS7, RNF19B, IDO1, KXD1, RPLP2, RTF1, STAT1, SNRPD1, IFRD1, BAZ1A, DDIT4, TRIM38, SERTAD1, CTSS, LGALS1, MAP7D1, MORC3, MT-ND5, LITAF, SRSF10, N4BP1, CEBPB, GGNBP2, PMAIP1, B3GNT5, IFIT1, PSMB1, TLR2, PDCD10, NFE2L1, TPM4, SKIL, RPS12, TREX1, SGK1, CSNK1A1, SPI1, CFLAR, PLEKHO1, BRD2
Column: pnas.2201288119.sd05.xlsx-Sheet2-Unnamed_28

Paper: PMC9171760 (part 7 of 8)
